Source: Rummagene, which extracts columns of genes from supplementary tables. Genes are given as human symbols even where the study used another organism, and not in the table's order.

Genes (8): TBX1, EPB41L4B, SHB, PPARD, ADRA1D, SMAD6, APLP1, GNAL
Column: 40246_2018_162_MOESM1_ESM.docx-0-Associated_gene
Caption: National Health Insurance Corporation Ilsan Hospital, Goyang, Korea, for their routine checkups (from January 20**1**)  Table S1. Top 10 SNPs associated with plasma MDA. Figure S1. Flow of the study participants. (DOCX 112 kb)

Paper: PMC6006737
